Paper: PMC8469887
Source: Rummagene, which extracts columns of genes from supplementary tables. Genes are given as human symbols even where the study used another organism, and not in the table's order.

Column: sensors-21-06310.nxml--Unnamed_0
Caption: and obsolete pallets at the users, total pallet delivery and pickup are summarised in **Table 5**  Deliveries and pickups at users’ locationsC1C2C3C4C5C6C7C8C9C10C11C12C13C14C15C16
Genes (10): C12orf57, C6, C4A, C2, PLAC8, C9, C5, C7, SUPT20H, C3
